Paper: PMC11091088
Source: Rummagene, which extracts columns of genes from supplementary tables. Genes are given as human symbols even where the study used another organism, and not in the table's order.

Column: 41416_2024_Article_2646.nxml-Table_2-A
Genes (5): ALOX15, CD14, CSF1R, IL1B, INHBA
